Paper: PMC7498599 (part 18 of 24)
Source: Rummagene, which extracts columns of genes from supplementary tables. Genes are given as human symbols even where the study used another organism, and not in the table's order.

Column: 41467_2020_18508_MOESM11_ESM.xlsx-Mor_CTCF-Unnamed_1
Caption: they translocate into the nucleus at the early 1-cell stage in mice39 and the 4-to-**8**  Supplementary Data 8
Genes (1325): AARS2, ABCA7, ABCC5, ABCD3, ABCF1, ABCF3, ABCG4, ABLIM3, ABR, ABTB3, ACAA2, ACACA, ACACB, ACBD7, ACKR3, ACOT2, ACP2, ADAM8, ADAMTS17, ADAMTS5, ADAR, ADCY8, ADGB, ADGRB2, ADGRL2, ADRA1A, ADRA2B, ADRA2C, ADRB3, AFG2B, AFMID, AGFG1, AHCYL2, AHSA1, AIDA, AJUBA, AK3, AKR1E2, AKTIP, ALDH7A1, ALG3, ALG5, ALKAL2, ALKBH2, ALOXE3, AMDHD1, ANKLE1, ANKMY2, ANKRD13B, ANKRD13D, ANKRD2, ANKRD34C, ANKRD52, ANKRD6, ANKS3, ANTKMT, ANTXR1, AP2A2, AP2M1, AP5B1, APBA2, APBB2, APC2, APH1A, APOM, APOO, AQP7, AQR, ARAP1, ARF6, ARHGAP21, ARHGAP22, ARHGEF16, ARHGEF17, ARHGEF38, ARHGEF7, ARID1B, ARL2BP, ARL8B, ARMC7, ARMCX3, ARPC2, ARPC3, ARRDC2, ARSI, ASB16, ASH2L, ASTL, ATF1, ATF3, ATG16L2, ATG2A, ATOSA, ATP2C1, ATP5F1D, ATP5MG, ATP6V0D2, ATP6V1E1, ATP8B3, ATPAF1, ATXN1L, ATXN2L, B3GALT4, B3GLCT, BABAM1, BAG6, BANP, BASP1, BBX, BCAM, BCAR1, BCAS2, BCAS4, BCKDK, BCL2L1, BCL7A, BCL7C, BCO1, BDH2, BEND7, BEST1, BICC1, BICDL2, BIRC6, BLVRA, BMP1, BMPER, BNIP1, BOLA3, BOP1, BRD10, BROX, BRPF3, BYSL, BZW1, BZW2, C1QBP, C1QL2, C2CD5, C4BPA, CA2, CA6, CACNA1F, CACNA1H, CACNB1, CAMK2B, CAMK2N2, CAMK4, CAMKMT, CAND2, CANT1, CAPN1, CAPN5, CATSPER4, CATSPERQ, CAV1, CAV2, CBLN2, CBS, CBX8, CC2D1B, CCBE1, CCDC112, CCDC12, CCDC126, CCDC142, CCDC177, CCDC22, CCDC42, CCDC59, CCDC63, CCDC78, CCDC83, CCDC88C, CCDC90B, CCDC97, CCIN, CCNB1, CCNO, CCSAP, CCSER1, CCT4, CD14, CD164, CD47, CDC14B, CDC37, CDC42BPG, CDC42EP2, CDC42SE1, CDC42SE2, CDC50B, CDC6, CDH24, CDH6, CDK14, CDK5, CDK9, CDPF1, CEACAM1, CELSR3, CEMIP2, CENPS, CEP128, CEP170B, CETN2, CFL1, CHD1L, CHEK2, CHMP3, CHMP4A, CHODL, CHST13, CHST15, CHST7, CHST9, CIC, CIMAP1A, CISH, CLDN10, CLEC19A, CLIP1, CLN6, CLTB, CMTM4, CMTM8, CNIH3, CNNM3, CNOT6L, CNPPD1, CNPY1, COBLL1, COL4A3, COL6A1, COL7A1, COMTD1, COQ10B, COQ8A, CORO2A, COX15, COX18, COX20, COX4I2, COX6A1, COX6A2, COXFA4L2, CPEB2, CPNE1, CPNE9, CPSF1, CPSF6, CPT1C, CRB3, CREBZF, CREG2, CRHR1, CRIP1, CRISP2, CRK, CROCC, CROT, CRYBB2, CS, CSAD, CSK, CTBP2, CTDSPL2, CTF1, CTR9, CTSC, CTSF, CUTC, CUX1, CUX2, CYB561D1, CYBC1, CYP20A1, CYP2U1, CYRIA, DBX2, DCAF10, DCAF15, DCTN1, DDX41, DDX49, DDX59, DEFB123, DEGS2, DELE1, DENND5A, DHPS, DHRS3, DHRS7B, DHX30, DIPK2A, DKK1, DLX3, DMKN, DMXL1, DMXL2, DNAAF2, DNAH7, DNAJC13, DNAJC22, DNAJC5, DNASE2, DND1, DNM2, DNMT3B, DNPH1, DNTTIP2, DOCK5, DOCK6, DOK4, DOP1A, DPEP1, DPEP2, DPEP3, DPP6, DRD5, DSTYK, DTWD1, DUS3L, DUSP23, DUSP7, DYNC1LI2, DYRK3, ECE2, ECHDC2, ECSIT, EDIL3, EDNRA, EEF1A1, EEPD1, EFNB1, EFNB2, EGLN1, EHBP1L1, EHD3, EHMT1, EID2, EIF2B2, EIF2S3, ELL, ELL3, ELN, EMC6, EML3, ENAH, ENO2, ENOX2, ENPP4, ENTREP2, EP300, EPB41L2, EPC1, EPHA1, EPHA5, ERLIN2, ERP27, ERP29, ESPL1, ESX1, ESYT1, ESYT3, ETV3L, EVL, EXD3, EXOC3L2, EXOSC2, EXOSC8, EXT1, EZR, FABP5, FADS1, FAF2, FAIM, FAM120B, FAM124A, FAM131B, FAM171A2, FAM199X, FAM20A, FAM219B, FAM221B, FAM228B, FAM241B, FARSA, FAXC, FBN2, FBRS, FBXL19, FBXO30, FBXO33, FBXO34, FBXO39, FBXO4, FBXO7, FERMT3, FFAR3, FGF1, FGFBP3, FGFR3, FGFR4, FGFRL1, FHIP1A, FHIP2A, FHOD1, FIBP, FIG4, FIMP1, FIS1, FITM2, FKBP2, FKRP, FLNB, FLOT2, FLT1, FOXA2, FOXD2, FOXQ1, FOXRED1, FOXS1, FREM2, FRG1, FSIP2, FXR2, FXYD6, FYB2, FZD5, G3BP1, G6PC3, GABRA5, GADD45G, GALE, GALR1, GALR3, GANC, GARIN1B, GATA4, GATD1, GBX2, GCC2, GCG, GCNT3, GDF5, GDI2, GDPD2, GET1, GFPT1, GGT6, GHDC, GINM1, GINS2, GINS4, GIT1, GLRX2, GLT1D1, GLUD1, GM2A, GMIP, GMPS, GNG3, GNPTAB, GOLGA1, GOLGA5, GOLPH3L, GORASP1, GPBP1, GPC1, GPR135, GPR149, GPR158, GRAMD1B, GRIA4, GRID2IP, GRIN2C, GRK4, GRM7, GSAP, GSE1, GTF2IRD1, GYS1, H2BC21, H2BC3, HAGHL, HARS1, HARS2, HAUS8, HCRTR1, HDAC10, HDAC11, HDHD5, HEATR4, HEPACAM2, HES4, HES6, HFM1, HIC1, HIGD1C, HMCN1, HMGN5, HNRNPH1, HNRNPLL, HNRNPUL2, HOXA10, HOXA5, HOXC12, HOXC4, HOXD3, HPF1, HPS3, HS3ST2, HSCB, HSD3B7, HSF1, HSPA2, HTR1B, HYI, ICAM3, IDE, IDH1, IFNGR1, IFT74, IFT88, IGFBP2, IGFBP3, IGSF21, IGSF9, IKBIP, IKZF2, IL10, IL11RA, IL17RB, IL17RC, IL1RAP, IMP4, IMPA2, INHA, INSIG2, INSRR, IQCK, IRAK1, IRX1, ISCU, ITGA8, ITPK1, IZUMO1, JADE1, JAZF1, JUN, KANK1, KANSL1, KAT2A, KATNBL1, KCNA3, KCNAB3, KCNC1, KCNIP2, KCNJ11, KCNJ9, KCNK1, KCNK12, KCNK13, KCNK15, KCNMB3, KCNQ3, KCNS2, KCNT1, KCNV2, KCTD5, KCTD8, KDELR1, KDM6A, KDM7A, KHDRBS2, KHDRBS3, KHSRP, KIAA0319, KIF21A, KIF26A, KIFC2, KLF16, KLF2, KLHL30, KLHL7, KMT5B, KMT5C, KNOP1, KNTC1, KRAS, KRT80, KRT85, LACTBL1, LARP1, LAT2, LATS1, LGI4, LHB, LIMK2, LIMS2, LINGO1, LIPJ, LLGL2, LOXHD1, LOXL4, LPAR2, LPCAT1, LPGAT1, LPIN3, LRIG2, LRP10, LRRC26, LRRC41, LRRC49, LRRC59, LRRC8B, LRRFIP2, LRRN2, LRRN3, LRTM1, LRWD1, LSG1, LSM12, LTBP4, LTO1, LXN, LYPD1, LYRM4, LZIC, MAD2L2, MADCAM1, MAG, MAP2K1, MAP3K21, MAP9, MAPK8, MARCHF11, MARCHF3, MARK1, MARK3, MARK4, MARS1, MARVELD3, MAST3, MAST4, MATCAP1, MAU2, MB, MBTD1, MC1R, MCEE, MCFD2, MCUR1, MDM2, MDP1, MED12L, MED20, MED21, MED22, MED4, MEGF10, MELTF, METTL25, METTL2A, MEX3B, MFRP, MICAL1, MICAL2, MICU3, MIF, MISP3, MLLT11, MLST8, MLXIP, MMP15, MMS22L, MNMIP1, MNT, MOCOS, MOGAT3, MOSMO, MPDU1, MPHOSPH10, MPND, MPZL2, MRFAP1L1, MRPL17, MRPL38, MRPL53, MRPL57, MRPL58, MSL3, MST1, MTSS1, MTUS1, MUC1, MUS81, MXD4, MYH11, MYL9, MYO1D, MYO5B, MYO7A, MYOF, MYOZ1, MYOZ3, MYRF, N4BP2L2, NAA11, NAA20, NAA60, NAB1, NAGLU, NAMPT, NANOG, NAPA, NARF, NARS1, NBEAL1, NCDN, NDE1, NDUFA6, NDUFAF3, NDUFB4, NECTIN2, NEFL, NEIL3, NEK8, NES, NETO1, NEUROG1, NFE2L2, NFKB2, NHERF1, NHSL1, NIBAN1, NID1, NISCH, NMNAT1, NNT, NOC3L, NOD1, NOG, NOL12, NOL3, NOP10, NOP14, NOX1, NPC1, NQO2, NR1D1, NR5A1, NRARP, NRAS, NREP, NRG1, NRIP3, NRN1L, NSDHL, NSFL1C, NSMAF, NT5E, NTF4, NTM, NTNG2, NTRK1, NTRK3, NUB1, NUCKS1, NUDT17, NUS1, NUTM1, NXN, NXNL2, NYAP1, NYX, OAT, OBSL1, ODR4, OR51B4, ORAI1, OSBP2, OSGIN1, OTULINL, P2RX4, P4HA1, P4HB, PACSIN3, PADI3, PADI6, PAFAH2, PAGR1, PAK6, PAM16, PAPSS1, PAQR4, PAQR6, PAQR9, PARP14, PARP4, PCBP2, PCBP4, PCDH1, PCDHA13, PCGF3, PCIF1, PCP4, PCSK4, PCSK7, PCTP, PDCD6IP, PDE2A, PDGFRL, PDHA1, PDIA4, PDZD2, PDZD9, PEX10, PEX26, PEX7, PFDN4, PFKFB3, PFKFB4, PFN4, PGLYRP4, PHACTR3, PHF1, PHTF1, PIGB, PIGC, PIGO, PIGT, PIK3R5, PIP4P1, PKIA, PKIB, PLA2G7, PLCB1, PLEC, PLEKHG4, PLEKHG5, PLIN3, PLK2, PLK3, PLOD1, PLPBP, PLPP1, PLXNA2, PLXNB3, PLXNC1, PM20D1, PNPLA2, POC1B, POFUT4, POLA1, POLR2J, POLR3A, POLR3E, POM121L2, POP5, POU2F1, POU5F1, PPARD, PPFIA3, PPFIBP2, PPIP5K1, PPM1N, PPP1R12A, PPP1R14A, PPP1R37, PPP1R3B, PPP1R9B, PPP2CB, PPP2R2B, PPP4R3B, PRDM1, PRDM13, PRELID3A, PREPL, PRKAB1, PRPF40B, PRR5, PRR7, PRSS33, PRSS38, PSAPL1, PSD2, PSD3, PSMB9, PSMC3IP, PSMD1, PSMD6, PSME1, PSMG3, PSTPIP1, PTGR1, PTPN9, PTPRK, PXN, PYCARD, PYGO1, QKI, QPCT, QPCTL, QRICH2, R3HCC1, RAB11A, RAB12, RAB14, RAB26, RAB3A, RAB3IP, RAB4A, RAB8A, RABGGTA, RAD51AP2, RAF1, RAI1, RARG, RASD1, RASEF, RASGEF1C, RASGRF1, RASGRP1, RASSF3, RBBP8, RBM12, RBP1, RBPJL, RCAN1, RCBTB2, RCSD1, RDH16, RDM1, RECK, REEP3, REEP6, RELL1, RELN, REPS1, RETREG2, REX1BD, RFC4, RFFL, RFX2, RFX5, RFX7, RGMA, RHEX, RHOBTB1, RHOC, RIC8B, RIDA, RING1, RIOX2, RIPPLY2, RIT1, RMND5B, RNF123, RNF139, RNF14, RNF141, RNF214, RNF215, RNF43, RNF7, RNGTT, RNLS, RNPC3, RNPEP, ROPN1, RP9, RPE, RPIA, RPL10, RPL13, RPL29, RPL36A, RPL38, RPL7A, RPLP0, RPP14, RPS17, RPS24, RPS6KA4, RPS6KC1, RPS9, RPTOR, RRP1, RSAD1, RSL24D1, RSPH6A, RSPO3, RSRC2, RTL1, RTL9, RTN2, RTN4R, RUBCNL, RUVBL2, RWDD3, RXFP3, S100A2, S100B, SAAL1, SACK1B, SAMD4A, SAP25, SAP30, SAPCD2, SARS1, SART3, SASH1, SATB2, SBF1, SBF2, SBNO2, SCAF11, SCARA5, SCG3, SCMH1, SDC3, SDHD, SEC23B, SEC62, SELENOM, SELENON, SELENOV, SEMA3G, SEMA4C, SEMA6D, SENP7, SEPTIN10, SEPTIN4, SERPINA6, SERPINB6, SERPINB9, SERTAD1, SERTAD4, SETX, SEZ6, SFMBT1, SFTPC, SGO1, SH2D3A, SH3BGRL3, SH3BP4, SH3BP5, SH3GL1, SH3GLB1, SH3RF2, SHC3, SHCBP1L, SHISA3, SHLD2, SHROOM2, SHROOM3, SIRT6, SIX5, SKA3, SLC12A9, SLC16A11, SLC16A2, SLC16A7, SLC1A2, SLC22A23, SLC22A5, SLC25A23, SLC25A33, SLC25A38, SLC26A4, SLC26A6, SLC27A2, SLC2A13, SLC2A4, SLC30A3, SLC30A9, SLC31A2, SLC35B1, SLC35B2, SLC35E2B, SLC36A1, SLC39A14, SLC39A7, SLC43A2, SLC44A4, SLC47A2, SLC4A2, SLC4A4, SLC4A9, SLC5A5, SLC71A1, SLC75A1, SLC7A5, SLC9A5, SLC9A7, SLCO3A1, SLCO5A1, SMARCD3, SMCP, SMIM13, SNAPC2, SNRK, SNRPD2, SNX14, SNX15, SNX18, SNX19, SNX24, SOCS1, SOCS2, SORD, SOWAHB, SOX6, SP1, SP2, SP5, SPATA18, SPEF2, SPIN1, SPIN2B, SPIRE1, SPOCD1, SPON1, SPOPL, SPOUT1, SPP1, SPRY4, SRGAP1, SRPRA, SRRM4, SRSF9, SSH2, SSNA1, SSU72, ST3GAL6, ST8SIA1, STAC, STARD3NL, STARD7, STAT6, STEAP1, STING1, STK10, STK24, STK39, STK40, STMN2, STOX1, STRN, STRN4, STXBP3, STXBP5, SUGP1, SUOX, SUSD1, SUSD5, SYNGR2, SYNJ2, SYS1, SYT17, TAC1, TACC1, TACC3, TAF1B, TAF4, TAF5, TAFA4, TANK, TAP1, TARBP1, TARDBP, TAT, TAX1BP3, TBC1D14, TBC1D2, TBX20, TBX3, TCAF1, TCF25, TCHP, TEAD3, TEF, TERF2IP, TEX26, TEX264, TFAP2B, TFEB, THAP10, THNSL2, THY1, TIMM44, TIMM8B, TIMMDC1, TINAG, TIPARP, TK1, TKTL2, TLCD1, TLCD3B, TLE5, TLL1, TM7SF2, TMCC3, TMEM102, TMEM106C, TMEM116, TMEM125, TMEM129, TMEM134, TMEM161A, TMEM170A, TMEM210, TMEM250, TMEM270, TMEM51, TMEM53, TMEM87A, TMEM9B, TMPO, TMTC2, TNFSF15, TNK2, TNNC1, TNPO1, TOMM5, TOR2A, TPM1, TRAFD1, TRAM1, TRANK1, TRAPPC3, TRIM21, TRIM28, TRIM34, TRIM37, TRIM65, TRIQK, TRNT1, TRPM5, TSHR, TSLIG3C, TSPAN1, TSPAN9, TSPOAP1, TTC19, TTC38, TTC7A, TTC9C, TTI2, TYRO3, UBA3, UBAC2, UBE2K, UBE2V1, UBL5, UBQLN1, UBTF, UBXN11, UFSP1, UGT1A1, UIMC1, UNC5C, UPK1A, UQCC3, UQCRC1, UQCRH, URGCP, UROC1, USH2A, USHBP1, USP27X, UTP18, UTP3, UVSSA, VAV3, VGLL3, VIPAS39, VMA22, VPS37D, VPS4A, VWA7, WDFY2, WDR87, WFDC10A, WHAMM, WNK2, WNT7B, WWC1, XIAP, XXYLT1, XYLB, YBX2, YIPF1, YKT6, YPEL2, YTHDC2, YWHAQ, ZBTB39, ZC3H15, ZFTRAF1, ZFX, ZMYM4, ZMYND10, ZNF182, ZNF3, ZNF304, ZNF335, ZNF341, ZNF385A, ZNF397, ZNF438, ZNF502, ZNF554, ZNF593, ZNF638, ZNF687, ZNF740, ZNF746, ZNF79, ZPBP, ZPR1, ZSWIM3, ZSWIM7

Column: 41467_2020_18508_MOESM11_ESM.xlsx-Mor_CTCF-Unnamed_2
Caption: they translocate into the nucleus at the early 1-cell stage in mice39 and the 4-to-**8**  Supplementary Data 8
Genes (1377): AARS2, ABCC4, ABCC5, ABCD3, ABCF1, ABCF3, ABCG4, ABLIM3, ABR, ABTB3, ACAA2, ACACA, ACACB, ACBD7, ACKR3, ACOT1, ACOT2, ACP2, ADAM8, ADAMTS17, ADAMTS5, ADAR, ADCY8, ADGB, ADGRB2, ADGRL2, ADRA1A, ADRA2B, ADRA2C, ADRB3, AFG2B, AFMID, AGFG1, AHCYL2, AHSA1, AIDA, AJUBA, AKR1E2, AKTIP, ALDH7A1, ALG3, ALG5, ALKAL2, ALKBH2, ALOXE3, AMDHD1, ANKLE1, ANKMY2, ANKRD13B, ANKRD13D, ANKRD2, ANKRD34C, ANKRD52, ANKRD6, ANKS3, ANTKMT, ANTXR1, AP2A2, AP2M1, AP5B1, APBA2, APBB2, APC2, APH1A, APOM, APOO, AQP7, AQP7B, AQR, ARAP1, ARF6, ARHGAP21, ARHGAP22, ARHGEF16, ARHGEF17, ARHGEF38, ARHGEF7, ARID1B, ARL2BP, ARL8B, ARMC7, ARMCX3, ARPC3, ARRDC2, ARSI, ASB16, ASH2L, ASTL, ATF1, ATF3, ATG16L2, ATG2A, ATOSA, ATP2C1, ATP5F1D, ATP5MG, ATP5MGL, ATP6V0D2, ATP6V1E1, ATP8B3, ATPAF1, ATXN1L, ATXN2L, B3GALT4, B3GLCT, BABAM1, BAG6, BANP, BASP1, BBX, BCAM, BCAR1, BCAS2, BCAS4, BCKDK, BCL2L1, BCL7A, BCL7C, BCO1, BDH2, BEND7, BEST1, BICC1, BICDL2, BIRC6, BLVRA, BMP1, BMPER, BNIP1, BOLA3, BOP1, BROX, BRPF3, BRSK2, BYSL, BZW1, BZW2, C1QBP, C1QL2, C1orf105, C1orf52, C2CD5, C2orf80, C3orf80, C4BPA, C9orf50, CA2, CA6, CACNA1F, CACNA1H, CACNB1, CAMK2B, CAMK2N2, CAMK4, CAMKMT, CAND2, CANT1, CAPN1, CAPN5, CATSPER4, CATSPERQ, CAV1, CAV2, CBFA2T2, CBLN2, CBS, CBX1, CBX8, CC2D1B, CCBE1, CCDC112, CCDC12, CCDC126, CCDC142, CCDC177, CCDC22, CCDC42, CCDC59, CCDC63, CCDC78, CCDC83, CCDC88C, CCDC90B, CCDC97, CCIN, CCNB1, CCNO, CCSAP, CCSER1, CCT4, CD14, CD164, CD47, CDC14B, CDC14C, CDC37, CDC42BPG, CDC42EP2, CDC42SE2, CDC50B, CDC6, CDH24, CDH6, CDK14, CDK5, CDK9, CDPF1, CEACAM4, CELSR3, CEMIP2, CENPS, CEP128, CEP170B, CETN2, CFL1, CHD1L, CHEK2, CHMP3, CHMP4A, CHODL, CHST13, CHST15, CHST7, CHST9, CIC, CIMAP1A, CISH, CLDN10, CLEC19A, CLIP1, CLN6, CLTB, CMTM4, CMTM8, CNIH3, CNNM3, CNOT6L, CNPPD1, CNPY1, COBLL1, COL4A3, COMTD1, COQ10B, COQ8A, CORO2A, COX15, COX18, COX20, COX4I2, COX6A1, COX6A2, COXFA4L2, CPEB2, CPNE1, CPNE4, CPNE9, CPSF1, CPSF6, CPT1C, CRB3, CREBZF, CREG2, CRIP1, CRISP2, CRK, CROCC, CROT, CRYBB2, CSAD, CSK, CST9L, CTBP2, CTDSPL2, CTF1, CTR9, CTSC, CTSF, CUTC, CUX1, CUX2, CXorf58, CYB561D1, CYBC1, CYP20A1, CYP2U1, CYRIA, DBX2, DCAF10, DCAF12L2, DCAF15, DCTN1, DCXR, DDX41, DDX49, DDX59, DEFB123, DEGS2, DELE1, DENND5A, DHPS, DHRS3, DHRS7B, DHX30, DIPK2A, DLX3, DMKN, DMXL1, DMXL2, DNAAF2, DNAAF8, DNAH7, DNAJC13, DNAJC22, DNAJC5, DNASE2, DND1, DNM2, DNMT3B, DNPH1, DNTTIP2, DOCK5, DOCK6, DOK4, DOP1A, DPEP1, DPEP2, DPEP3, DPP6, DRC5, DRD5, DSTYK, DTWD1, DUS3L, DUSP23, DUSP7, DYNC1LI2, DYRK3, ECHDC2, ECSIT, EDIL3, EDNRA, EEF1AKMT4, EEPD1, EFNB1, EFNB2, EGLN1, EHBP1L1, EHD3, EHMT1, EID2, EIF2B2, EIF2S3, EIF2S3B, ELL, ELL3, ELN, EMC6, EML3, ENAH, ENO2, ENOX2, ENPP4, ENTREP2, EP300, EPB41L2, EPC1, EPHA1, EPHA5, ERH, ERLIN2, ERP27, ERP29, ESPL1, ESX1, ESYT1, ESYT3, ETV3L, EVL, EXD3, EXOC3L2, EXOSC2, EXOSC8, EXT1, EZR, FABP5, FADS1, FAF2, FAIM, FAM120B, FAM124A, FAM131B, FAM133B, FAM171A2, FAM199X, FAM20A, FAM219B, FAM221B, FAM228B, FAM241B, FARSA, FAXC, FBN2, FBRS, FBXL19, FBXO27, FBXO30, FBXO33, FBXO34, FBXO39, FBXO4, FBXO7, FERMT3, FFAR3, FGF1, FGFR3, FGFR4, FGFRL1, FHIP1A, FHIP2A, FHOD1, FIBP, FIG4, FIMP1, FIS1, FITM2, FKBP2, FKRP, FLNB, FLOT2, FLT1, FOXA2, FOXC1, FOXD2, FOXQ1, FOXRED1, FOXS1, FREM2, FSIP2, FXR2, FXYD6, FYB2, FZD5, G3BP1, G6PC3, GABRA5, GADD45G, GALE, GALR1, GALR3, GANC, GARIN1B, GATA4, GATD1, GBP6, GBX2, GCC2, GCG, GCNT3, GDF5, GDI2, GDPD2, GET1, GFPT1, GGT6, GHDC, GIN1, GINM1, GINS2, GINS4, GIT1, GLT1D1, GLUD1, GLUD2, GM2A, GMIP, GMPS, GNG3, GNPTAB, GOLGA1, GOLGA5, GOLPH3L, GORASP1, GPBP1, GPC1, GPR135, GPR149, GPR158, GPR42, GRAMD1B, GRIA4, GRID2IP, GRIN2C, GRK4, GRM7, GSAP, GSE1, GTF2IRD1, GYS1, H2BC3, H3-3A, HAGHL, HARS1, HARS2, HAUS8, HCRTR1, HDAC10, HDAC11, HDHD5, HEATR4, HEPACAM2, HES4, HES6, HFM1, HIC1, HIGD1C, HLA-DMA, HMCN1, HMGN5, HNRNPH1, HNRNPLL, HNRNPUL2, HOXA5, HOXC12, HOXC4, HOXD3, HPF1, HPS3, HS3ST2, HSCB, HSD3B7, HSF1, HSPA2, HTR1B, HYI, ICAM2, ICAM3, IDE, IDH1, IFNGR1, IFT22, IFT74, IFT88, IGFBP2, IGFBP3, IGSF21, IGSF9, IKBIP, IKZF2, IL10, IL11RA, IL17RB, IL17RC, IL1RAP, IMP4, IMPA2, INHA, INSIG2, INSRR, INTS15, IQCK, IRAK1, IRX1, ISCU, ITGA8, ITPK1, IZUMO1, JADE1, JAZF1, JUN, KANK1, KANSL1, KAT2A, KATNBL1, KCNA3, KCNAB3, KCNC1, KCNIP2, KCNJ11, KCNJ9, KCNK1, KCNK12, KCNK13, KCNK15, KCNMB3, KCNQ3, KCNS2, KCNT1, KCNV2, KCTD5, KCTD8, KDELR1, KDM6A, KDM7A, KHDRBS2, KHDRBS3, KHSRP, KIAA0319, KIF21A, KIF26A, KIFC2, KLF16, KLF2, KLHL30, KLHL7, KMT5B, KMT5C, KNOP1, KNTC1, KRAS, KRT80, KRT85, LACTBL1, LARP1, LAT2, LATS1, LGI4, LIMK2, LIMS2, LINGO1, LIPJ, LLGL2, LOC102724159, LOC102724428, LOC102724560, LOC107983987, LOC114841035, LOC730098, LOXHD1, LOXL4, LPAR2, LPCAT1, LPGAT1, LPIN3, LRIG2, LRP10, LRRC26, LRRC41, LRRC49, LRRC59, LRRC8B, LRRFIP2, LRRN2, LRRN3, LRTM1, LRWD1, LSG1, LSM12, LTBP4, LXN, LYPD1, LZIC, MAD2L2, MADCAM1, MAG, MAP2K1, MAP3K21, MAP7D3, MAP9, MAPK8, MARCHF11, MARCHF3, MARK1, MARK3, MARK4, MARS1, MARVELD3, MAST3, MAST4, MATCAP1, MAU2, MB, MBTD1, MC1R, MC3R, MCEE, MCFD2, MCUR1, MDP1, MED12L, MED20, MED21, MED22, MED4, MEGF10, MELTF, METTL25, METTL2A, METTL2B, MEX3B, MFRP, MICAL1, MICAL2, MICU3, MIF, MISP3, MLLT11, MLST8, MLXIP, MMP15, MMS22L, MNMIP1, MNT, MOCOS, MOGAT3, MOSMO, MPDU1, MPHOSPH10, MPND, MPZL2, MRFAP1, MRFAP1L1, MRFAP1L2, MRPL17, MRPL38, MRPL53, MRPL57, MRPL58, MSL3, MST1, MTSS1, MTUS1, MUC1, MUS81, MXD4, MYG1, MYH11, MYL9, MYO1D, MYO5B, MYO7A, MYOF, MYOZ1, MYOZ3, MYRF, N4BP2L2, NAA11, NAA20, NAA60, NAB1, NAGLU, NAMPT, NANOG, NANOGP8, NAPA, NARF, NARS1, NBEAL1, NCDN, NDE1, NDUFA6, NDUFAF3, NDUFB4, NECAB2, NECTIN2, NEDD8-MDP1, NEFL, NEIL3, NEK8, NES, NETO1, NEUROG1, NFE2L2, NFKB2, NHERF1, NHSL1, NIBAN1, NID1, NISCH, NMNAT1, NNT, NOC3L, NOD1, NOG, NOL12, NOL3, NOMO1, NOMO3, NOP10, NOP14, NOX1, NPC1, NPM1, NQO2, NR1D1, NR5A1, NRARP, NRAS, NREP, NRG1, NRIP3, NRN1L, NSDHL, NSFL1C, NSMAF, NT5E, NTF4, NTM, NTNG2, NTRK1, NTRK3, NUB1, NUCKS1, NUDT17, NUS1, NUTM1, NXN, NXNL2, NYAP1, NYX, OAT, OBSL1, ODR4, OR4X2, OR51B4, OSBP2, OTULINL, P2RX4, P4HA1, P4HB, PACSIN3, PADI3, PADI6, PAFAH2, PAGR1, PAM16, PAPSS1, PAQR4, PAQR6, PAQR9, PARP14, PARP4, PCBP2, PCBP4, PCDH1, PCDHA13, PCGF3, PCIF1, PCP4, PCSK4, PCSK7, PCTP, PDE2A, PDGFRL, PDHA1, PDIA4, PDZD2, PDZD9, PER3, PEX10, PEX26, PEX7, PFKFB3, PFKFB4, PFN4, PGLYRP4, PHACTR3, PHF1, PHTF1, PIGB, PIGC, PIGO, PIGT, PIK3R5, PIP4P1, PKDREJ, PKIA, PKIB, PLA2G7, PLCB1, PLEC, PLEKHG4, PLEKHG5, PLIN3, PLK2, PLK3, PLOD1, PLPBP, PLPP1, PLXNA2, PLXNB3, PLXNC1, PM20D1, PNMA6E, PNMA6F, PNPLA2, POC1B, POFUT4, POLA1, POLR3A, POLR3E, POM121L2, POP5, POU2AF2, POU2F1, POU5F1, POU5F1B, PPARD, PPFIA3, PPFIBP2, PPIP5K1, PPM1N, PPP1R12A, PPP1R14A, PPP1R37, PPP1R3B, PPP1R9B, PPP2CB, PPP2R2B, PPP4R3B, PRDM1, PRDM13, PRDM9, PRELID3A, PREPL, PRKAB1, PRPF40B, PRR23A, PRR23B, PRR23C, PRR5, PRR7, PRSS21, PRSS33, PRSS38, PSD2, PSD3, PSMB9, PSMC3IP, PSMD1, PSMD6, PSME1, PSMG3, PSTPIP1, PTGR1, PTPN9, PTPRK, PWP2, PXN, PYCARD, PYGO1, QKI, QPCT, QPCTL, QRICH2, R3HCC1, RAB12, RAB14, RAB26, RAB3A, RAB3IP, RAB4A, RAB8A, RABGGTA, RAD51AP2, RAET1G, RAET1L, RAF1, RAI1, RARG, RASD1, RASEF, RASGEF1C, RASGRF1, RASGRP1, RASSF3, RBBP8, RBM12, RBM15B, RBP1, RBPJL, RCAN1, RCBTB2, RCSD1, RDH16, RDM1, RECK, REEP3, REEP6, RELL1, RELN, REPS1, RETREG2, REX1BD, RFC4, RFX2, RFX5, RFX7, RGMA, RHEX, RHOBTB1, RHOC, RIC8B, RIDA, RING1, RIOX2, RIPPLY2, RIT1, RMND5B, RNF103-CHMP3, RNF123, RNF139, RNF14, RNF141, RNF214, RNF215, RNF43, RNF7, RNGTT, RNLS, RNPC3, RNPEP, ROPN1, ROPN1B, RPE, RPEL1, RPGR, RPIA, RPL13, RPL29, RPL7A, RPLP0, RPN1, RPP14, RPS12, RPS17, RPS24, RPS6KA4, RPS6KC1, RPS9, RPTOR, RRP1, RSAD1, RSL24D1, RSPH6A, RSPO3, RSRC2, RTL1, RTL9, RTN2, RTN4R, RUBCNL, RUVBL2, RWDD3, RXFP3, S100A2, S100B, SAAL1, SACK1B, SAMD4A, SAP25, SAP30, SAPCD2, SARNP, SARS1, SART3, SASH1, SATB2, SAXO3, SBF1, SBF2, SBNO2, SCAF11, SCARA5, SCG3, SCMH1, SDC3, SDHD, SEC23B, SEC62, SELENOM, SELENON, SELENOV, SEMA3G, SEMA4C, SEMA6D, SENP7, SEPTIN10, SERPINA6, SERPINB6, SERPINB9, SERTAD1, SERTAD4, SETX, SEZ6, SFMBT1, SFTPC, SGO1, SH2D3A, SH3BGRL3, SH3BP4, SH3BP5, SH3GL1, SH3GLB1, SH3RF2, SHC3, SHCBP1L, SHISA3, SHLD2, SHROOM2, SHROOM3, SIAH1, SIK1, SIRT6, SIX5, SKA3, SLC12A9, SLC16A11, SLC16A2, SLC16A7, SLC1A2, SLC22A23, SLC25A23, SLC25A33, SLC25A38, SLC26A4, SLC26A6, SLC27A2, SLC2A13, SLC2A4, SLC30A3, SLC30A9, SLC31A2, SLC35B1, SLC35B2, SLC35E2B, SLC36A1, SLC39A14, SLC39A7, SLC43A2, SLC44A4, SLC47A2, SLC4A2, SLC4A4, SLC4A9, SLC5A5, SLC71A1, SLC75A1, SLC7A5, SLC9A5, SLC9A7, SLCO3A1, SLCO5A1, SMARCD3, SMCP, SMIM13, SMIM34, SNAPC2, SNRK, SNX14, SNX15, SNX18, SNX19, SNX24, SOCS1, SOCS2, SORD, SOWAHB, SOX6, SP1, SP2, SP5, SPATA18, SPEF2, SPIN1, SPIN2A, SPIN2B, SPIRE1, SPOCD1, SPON1, SPOPL, SPOUT1, SPP1, SPRY4, SRGAP1, SRPRA, SRRM4, SRSF9, SSH2, SSNA1, SSU72, ST3GAL6, ST8SIA1, STAC, STARD3NL, STARD7, STAT6, STEAP1, STEAP1B, STING1, STK10, STK39, STK40, STMN2, STOX1, STRN, STRN4, STXBP3, STXBP5, SUGP1, SUOX, SUSD1, SUSD5, SYNGR2, SYNJ2, SYS1, SYT17, TAC1, TACC1, TACC3, TAF1B, TAF4, TAF5, TAFA4, TAFAZZIN, TANK, TAP1, TARBP1, TARDBP, TAT, TATDN2, TAX1BP3, TBC1D14, TBC1D2, TBX20, TBX3, TCAF1, TCF25, TCL1B, TEAD3, TEF, TERF2IP, TEX13C, TEX13D, TEX26, TEX264, TEX55, TFAP2B, TFEB, THAP10, THNSL2, THY1, TIMM44, TIMM8B, TIMMDC1, TINAG, TIPARP, TK1, TKTL2, TLCD1, TLCD3B, TLE5, TLL1, TM7SF2, TMCC3, TMEM102, TMEM106C, TMEM116, TMEM125, TMEM129, TMEM134, TMEM161A, TMEM210, TMEM270, TMEM51, TMEM53, TMEM87A, TMEM9B, TMPO, TMTC2, TNFSF15, TNK2, TNNC1, TNPO1, TOR2A, TRAFD1, TRAM1, TRANK1, TRAPPC3, TRIM21, TRIM28, TRIM34, TRIM37, TRIM6-TRIM34, TRIM65, TRIQK, TRNT1, TRPM5, TSHR, TSLIG3C, TSPAN1, TSPAN9, TSPOAP1, TSTD1, TTC19, TTC38, TTC7A, TTC9C, TTI2, TYRO3, UBA3, UBAC2, UBE2K, UBL5, UBQLN1, UBTF, UBXN11, UFSP1, UGT1A1, UIMC1, ULBP1, ULBP2, ULBP3, UNC5C, UPK1A, UQCC3, UQCRC1, UQCRH, UQCRHL, URGCP, UROC1, USH2A, USHBP1, USP27X, UTP18, UTP3, UVSSA, VAV3, VGLL3, VIPAS39, VMA22, VPS37D, VPS4A, VWA7, WDFY2, WDR87, WFDC10A, WFDC10B, WHAMM, WNK2, WNT7B, WWC1, XIAP, XXYLT1, XYLB, YBX2, YIPF1, YKT6, YPEL2, YTHDC2, YWHAQ, ZBTB39, ZBTB8B, ZC3H15, ZFTRAF1, ZFX, ZFY, ZMYM4, ZMYND10, ZNF182, ZNF3, ZNF304, ZNF335, ZNF341, ZNF385A, ZNF438, ZNF501, ZNF554, ZNF593, ZNF638, ZNF687, ZNF740, ZNF746, ZNF79, ZPBP, ZPR1, ZSWIM3, ZSWIM7
